Paper: PMC8990236
Source: Rummagene, which extracts columns of genes from supplementary tables. Genes are given as human symbols even where the study used another organism, and not in the table's order.

Column: fgene-13-784663.nxml--Gene
Caption: the start of the coding region in the first exon in the 5′ direction (**Table 4**)  Position and length of 5′ untranslated regionStart positionARIGF1INHAPENKRPS20RTKN2SERPINA7SOX9STAT3STK11IPTAF1TAF9B
Genes (12): STK11IP, STAT3, PENK, SOX9, RPS20, AR, IGF1, TAF9B, RTKN2, SERPINA7, TAF1, INHA
